Source: Rummagene, which extracts columns of genes from supplementary tables. Genes are given as human symbols even where the study used another organism, and not in the table's order.

Genes (9): ARSB, CTSA, GBA1, GLB1, GUSB, NEU1, NPC1, SLC17A5, SUMF1
Column: 13023_2025_Article_3851.nxml-Table_1-Gene; 13023_2025_Article_3851.nxml-Table_3-Gene

Genes (5): GLB1, GUSB, NPC1, SLC17A5, SUMF1
Column: 13023_2025_Article_3851.nxml-Table_2-Gene

Paper: PMC12243238
